Paper: PMC12508199
Gene lists read by software from the paper's tables and supplementary files (Rummagene). Names were converted to human gene symbols, whatever the organism studied; row order is not kept.

Column: 41467_2025_64009_MOESM5_ESM.xlsx-GDGs-Supplementary_Data_3_List_of_GC-involved_developmental_genes_GDGs
Genes (2056): STX16, PI4K2A, DGKD, UCP3, PCYT1B, OLR1, CD24, B4GALNT4, GAL3ST4, ZDHHC18, SYT5, ALKBH6, EVA1C, CHRNA9, PEG3, CCR1, GPC2, CLPB, RTKN, KCTD11, UBE2H, SLC6A4, AQP5, GAS1, PRMT8, DNAJC6, TSPYL4, LRRC73, MLLT11, ITPRIP, PRKAG2, EEPD1, EFNA1, STKLD1, TGM2, MED14, PLA2G12A, VAT1, DHRS7B, NOTCH4, ZNF71, KDM8, MTNR1B, PIP5K1A, MMD, PAPPA, TPBG, PLXNB1, SPRY4, STAG3, PLAT, SHISA4, TLN1, SCAP, TBC1D4, CCSER2, ANO5, GABRE, ZNF579, PPP1R9B, NPTXR, ETV6, COL4A5, RXFP4, CPT1A, MAP4K4, KCNN2, SLC24A3, ACACA, NAA60, SEMA3B, TXNRD3, B4GALNT3, APC2, MEIS2, OGDH, SNX29, ANKRD13A, TAGLN, GAREM1, JAKMIP1, ABCC9, MGAM, GPD2, ADAMTS3, PIK3CB, RSPRY1, RGL2, GPR68, MASP2, ATOH8, TRH, COL4A6, CCDC71, GNG12, MMP16, NDUFB7, ADGRL3, ADAMTS9, PXDN, MPV17, ATP6V0A2, CTTNBP2, PLXNC1, FAM174B, NEXMIF, EXD2, PAM, METRNL, CD63, EFNA4, GDAP1, DKK2, MYO5A, ATRN, BAALC, ASTN2, TBC1D10B, HNRNPH2, ABCF2, ACAP3, UVSSA, ACTN4, ZNF396, USH1C, PDZRN3, KLF9, SCAND1, KCNH6, FRYL, MMP25, SLC35E4, DBNDD1, PRRX2, TFEB, RNF150, CYTL1, RDH10, C11orf87, GPRIN1, ATP10D, ETV2, TP53I11, MTHFR, CAMTA2, PTGES2, UCP2, PDE4D, NEU3, FZD2, AFAP1, SHANK1, FMO5, GLI3, SSC5D, MXD4, AGAP1, GRN, CACHD1, PTGS1, GRAMD1B, TMEM181, CHRD, COL27A1, FLNB, FHDC1, CTTN, MMP1, MEAK7, FARP2, CRAT, IL33, ITGA4, ADAM33, DPP3, ASAP2, SSX2IP, SPRED2, GALP, MAMLD1, TTC9, RBM20, TBL3, POLR1A, OTULINL, NAA10, PRKX, ADD2, GCA, VASP, PORCN, NSF, TEAD3, ITGA11, SKIC2, CLN6, BMF, DOC2B, PNPO, BLTP3A, SAP25, HECTD2, TNFRSF25, MRM1, SLC67A1, C1RL, DUSP18, CASTOR2, LUM, VAMP8, WNT5A, KCNE3, ARHGAP31, GPR45, TAFA5, CDKN1A, ILDR2, ARMC12, CPXM1, KIF1C, ST8SIA5, ENAH, YBX3, ADGRG6, CHD7, FURIN, CITED1, BSCL2, ITGAL, TMEM151B, AP1S3, COL5A3, DDX60, SELENOW, PCSK5, NECAB3, KIF3C, TUBB4A, SUPV3L1, GDAP1L1, CUEDC1, FNDC10, PAK3, COL1A2, CLIP3, NRSN1, MSRB1, NPFF, CXCR4, GJA9, ASB1, ERBB4, SUGCT, GDPD3, ABRACL, ALDH5A1, MERTK, FAM184B, DNM1, BEGAIN, TLL2, MATCAP1, SURF2, MLKL, PHLDA3, MARK2, SPIRE2, PCDHGA6, CNR1, AMOT, TUBB3, CHD4, SPTAN1, MYH9, LIN7A, CHCHD3, PTP4A3, MAF, CADM4, FSD1, ST6GAL1, PLAUR, CAMKK1, PRDX2, NTM, GPR153, CFAP90, GNB3, RABIF, RAB39B, EPHB4, DDA1, NLGN1, NADK2, CXCL12, CNTNAP4, FRMD4A, MYH3, GCH1, IGFBP3, CARD10, LAPTM4B, PPP1R3B, IGFALS, CNDP1, MYO5C, EPCAM, ACER3, ARFGEF2, RBFOX2, CAP2, ZNF462, PDGFRA, TMEM164, PPP1R14B, P2RY14, UCHL3, RGMB, SLC25A47, ARHGEF40, ADAMTS4, PCDH1, MAPT, TACR1, VPS72, WDR1, OLFM2, EPN3, QPCTL, TMEM54, ZFTA, KCNC4, RFX7, ZNF660, PLXNA4, SIRT6, SIRT2, KIAA1755, TPRG1L, RGS20, GEMIN7, PTPRG, NTS, CAMK1D, SEMA7A, FAM53A, LRRC4, STX1B, PRTG, UBTF, SBF1, COTL1, SDCBP2, SEMA5B, PCP4L1, KLF12, FAM171B, H2BC5, ELK3, FBXL19, CA11, C1QTNF7, SNX19, IGF2R, PIEZO1, KIF21B, PPARD, CAMK2N2, SLC38A11, DNM2, ANKRD24, BRINP3, KCNJ16, MEDAG, PTK2B, HYAL2, BDKRB1, HIVEP2, NGEF, SND1, PGPEP1, MRPL40, EZR, KTN1, PRR5, IGSF6, MYRIP, CRACD, PITPNM2, PLP1, MDH2, GPR158, GGN, MSRB3, SEC14L1, CLDN6, ABCC1, TMEM198, WFDC1, IGSF3, PKNOX2, BCAR1, DIP2C, BOC, SLC47A1, TTYH3, OLFML2A, VARS1, LIPG, LSAMP, FSCN2, MCU, ARNT2, PIK3R6, NHSL1, ANTXR1, EHBP1L1, RUFY1, PLEKHG5, PEX11A, HDHD3, AEN, DLGAP1, ADORA2A, CATSPER1, PXN, TMEM69, MBLAC1, SMAD7, DDX31, BPGM, VSTM2L, DZIP1, FAM181B, DNAJC5, PDE2A, GOT2, WDR36, BAHCC1, RABGGTA, UBE3D, TOR1AIP1, CA8, FMNL3, KCNIP2, MOCS3, CYP2R1, LY6E, PCSK1N, RAB34, TEAD4, CYB561D2, CCDC24, GNA12, CBS, SLC25A24, ADO, DCC, TUSC3, PTX3, TBX2, FILIP1L, GAN, TRIM32, DRAM1, C3, LAMC2, XYLT1, CTSA, NTRK1, FGFR2, NET1, PCDHA3, TM4SF1, BGN, CRYBG1, SLC12A9, GOT1, NUAK1, CCBE1, CCR2, PPOX, ARPC1B, SRRM3, TMPRSS11F, TMEM26, CD38, MYPOP, SCG2, STK10, CAMK2B, TFPI2, NEDD4, PIDD1, SPATA2L, KITLG, WDR35, RAMP3, FDX1, SEMA3F, ZNF662, CLDN11, HSD17B2, IFNGR2, PIGG, EFEMP1, BCO1, WIPF3, ROR1, THBS1, LEF1, GATA3, SERPINE1, EHD2, IL10RA, NPEPPS, NETO2, FGFR4, SLC38A7, TRIM46, PDE4A, PLPP7, ENC1, PDE5A, FAM78B, MSH2, ETV1, ITGA5, VMP1, CHMP2A, KLRK1, ST8SIA2, ROR2, ZNF135, TTC39B, AGPAT4, SLC45A4, VEGFC, RNF128, MET, CFAP20DC, MEX3B, POLR2I, MAP2K4, GDF11, STEAP2, CCDC88C, MALL, RP2, RPS6KA6, TMEM200A, GAD2, LOX, PDE10A, VGF, RUNX2, COLEC12, CTNNB1, ST8SIA4, MMP19, BAG6, TSPAN14, MYH14, SLC10A6, TMEM9B, B4GALT3, AGL, PARVA, HPS6, SLC35B4, SPATA6, UNC13D, CHPF2, GLIS3, GSTO1, TMC8, ZC4H2, SBNO2, PGA5, C3orf70, SIAH2, DGCR8, GNPTAB, IFT140, PROSER3, LYNX1, FAM131B, FBLN2, EPS15, SAMD11, BZW2, CDC34, GIT2, RB1CC1, NFXL1, MAG, CCL11, GSDMD, TNN, TUNAR, KCNIP4, DSP, IER3, CASR, PEAK1, MAP1B, ACO1, GPR101, ZDHHC14, SHKBP1, C1QTNF3, FAM89B, SYNJ2, CCNY, SMARCA4, LUZP2, RHOD, WBP1L, CFAP157, ZC3H4, AKAP5, EEIG1, TMEM260, GABRB1, CRHR1, GGH, FIGN, HIPK2, DPYSL4, HAS1, SGSM1, TTC16, NTN3, HS3ST3B1, C9, USP12, STOML3, DCAF5, PLEKHG4, TTPA, B3GAT2, ABCG4, CDC42EP5, CYB561, HYAL3, ADAM12, PHLDB3, ADAMTS18, PKIG, TMEM91, TUBB2B, CYP19A1, KLHDC10, GPC3, SLC25A5, TBC1D17, PKDCC, ROBO1, APOE, COL15A1, GGT7, PRCP, EPS8, FAT1, TSPAN15, AMDHD2, HECTD3, INPP5B, FBLN5, TXNL4B, RASA3, SLC5A6, GTF2IRD1, GHDC, CERT1, ST6GALNAC4, GSTA4, NEURL4, TAOK2, PAFAH2, LIF, TGFB1, NKAIN3, KCNC3, HMCN1, NDUFS2, KCTD17, NKD1, IQCE, VASH1, PELI2, EXOC7, RPS6KA1, ANGPTL2, KIFC2, COXFA4, RAB4B, DAPK1, TCIM, CDH6, KCNE4, DOK6, LRRC8C, TARS2, INAVA, RCN1, KIF12, SLCO2A1, RDX, TMEFF2, PDCD6, FAM234A, SLC24A1, EGR3, NPTX2, STARD6, SETBP1, SYNJ1, SBK2, AP1S1, MAP3K12, UVRAG, UBASH3B, ZPBP2, STAT6, ADAMTS14, C6orf62, VAT1L, TNFRSF17, MAPK3, DUSP22, TOX3, ADAMTS8, SCARF2, PLA2G4A, CRACDL, DRAXIN, ABHD4, TGFBR2, PPP3CA, CAMSAP2, LTBR, SPRYD3, TNFAIP1, IGF2BP2, SMARCD1, RFLNA, CFL1, SERPINB2, RBM47, AP5B1, IGSF1, FMO1, IL4R, TSKU, MCTP1, DOCK4, MAPK8IP2, SMPDL3B, ANKRD6, RRAS, KCTD13, PSD3, AKTIP, SLC4A10, ALAS1, FAABTP, SCN10A, ZSCAN9, PAQR6, HAPLN4, TOMM40, GRAMD1A, SRPX2, RAB8A, SKAP2, TGM5, OSBP2, PHLDB2, DAW1, SLC35A4, ARL8B, RAB22A, TECPR1, COL6A1, MAST2, ACSS3, GRK5, RIDA, CPNE2, C4orf54, SATB1, ALDH1A2, CALD1, NPAS2, CACNA1G, LY96, CACNG5, CPEB2, ZHX2, ARF5, AQP9, PIN4, SVIL, CPPED1, GRPR, AMOTL1, PRDM15, CUTA, HARBI1, FBXO6, ZKSCAN2, SCN1B, G6PC3, MTCL3, TNC, WHRN, IRX3, QSOX1, INTS5, AHR, RHCG, SACK1F, ALDOA, OSBPL6, GNRH1, SCNN1A, TRIB1, ATP6V0A1, TSPAN18, SRM, TOR1AIP2, SLITRK5, FAM78A, MSN, LRRTM2, SAXO5, RIC3, AUTS2, ZBTB6, SLC17A8, PI4KA, RDH11, PSAP, SFXN3, KATNBL1, LTBP1, MN1, ITPK1, PPIP5K1, TRIM62, ASIC1, ITGA10, TMEM59L, DCHS1, PLEKHG6, SOBP, SLC25A53, SNRNP200, GIPC1, ABTB3, OIT3, PTPN14, TRAPPC9, SCN3B, SELENOM, SBK1, MMP14, ZDHHC16, ZNF385A, SMTN, C11orf42, GPAM, PLPPR3, CERS6, ZFYVE26, MELTF, QPRT, FGF9, NDUFA11, RAB3B, SOX9, AK1, ESRRA, CD109, TIPE3, LIMA1, ERCC2, PWWP3B, EAF1, TSPAN12, RGS5, HAO2, KDM4A, SOD3, MMP24, ITGA2, GJA4, EVI5L, GLO1, STOX2, FOXE1, INHBA, IGDCC3, ITGB3, GAK, MMP15, FDPS, GFAP, MAP3K11, H3-3A, FKRP, SMOX, SLC43A2, ERCC4, RSAD1, CILK1, POSTN, TAF3, TPM2, SLC50A1, PMEPA1, MRPS12, MTOR, IGFBP4, TALDO1, HS3ST3A1, TFAP2A, SMURF1, SLC35F1, RIPK1, PROSER1, PRRG1, DEFB123, FOSL2, SCARB1, SOAT1, SARS2, FLAD1, NDUFAB1, ABCC3, SEZ6, RFXANK, NR2F2, SOX6, P4HA3, KLHL26, LYN, TMEM161A, SCN5A, NTN4, DACT3, ZNF512, ARID3A, CELSR1, SBSN, FAM111A, STIMATE, WNK4, TPST2, CDC42EP3, ZBED2, LEPR, KL, NOTCH2, TMPRSS11E, BTRC, TXLNA, CASTOR1, CYP26B1, ZSWIM4, COCH, LRRC4C, PCDHAC2, IZUMO2, GDF15, COL4A1, SORCS1, CAP1, WARS1, TAX1BP3, PRKAB2, RAF1, ABHD17C, KIAA0930, MICALL1, CD44, GLIPR2, HAPLN1, DTX1, PPM1E, VPS26A, NAA80, EVI5, GPC6, C2CD2L, TC2N, PHLDB1, MAST3, CCDC33, SMAP2, TMOD1, GRB10, ADAM10, TMBIM6, REM1, SLC35F6, TRIM47, KLHDC3, ITGA9, GPR37, BSN, MYO18A, DKK3, LAMA1, PARS2, AGPAT3, G6PD, TIAM1, KRT19, SEMA6B, PSEN2, HPRT1, ACTN1, TKT, RBCK1, MCCC2, SLC35F2, RTL1, FGD4, IGFBP6, HUNK, CORIN, PTCH2, GTF2F1, DLGAP3, IFI30, TP53BP2, RAB13, SLC10A4, PLXND1, BTN1A1, GFOD1, ST7, NEK8, PRXL2A, GRIA4, TBCB, STXBP2, ZNF697, TM7SF2, MTMR6, SH3PXD2B, UBA1, CHMP4B, CRYZ, VCAN, BACH2, CLIP4, FAM163A, VSIG10L, POMGNT2, NALF1, MICAL1, L3MBTL2, CAMK2N1, PDPK1, PDE4B, KIAA0319, KCNH4, AP1S2, CNN3, RHBDL2, DACH1, GRIPAP1, SYT1, RND2, PRRX1, TKFC, FBRS, UBTD1, HPCAL1, PRKAR1B, TGFB2, SCAMP5, PLA2R1, ARHGAP8, CACNG4, RAD54L2, SMARCC1, TBC1D8, CPNE9, EDAR, AIMP2, ARVCF, SLC29A4, DLK1, ZGPAT, AGAP2, FGF1, NME1, EVA1A, SLIT2, GRIA1, SSBP4, CARMIL3, RNF125, IL20RA, SCN3A, ACTG2, TCAF1, ZBTB7C, THSD4, ISLR2, MCC, ITPKA, GARIN5B, ADGRA1, GDI2, CKMT2, CELSR3, LGR5, KIAA0513, SEMA3C, COL6A3, COL17A1, LIN37, EPB41L2, RPS6KA2, UQCC4, ITGA7, HAND2, HCN3, ORAI3, ITGA6, EID2, SPINK5, WNT11, TECTA, CNDP2, DHRS11, TNFAIP6, C2orf66, PLEKHG2, CASK, SPHK2, ECE2, FADS3, NXN, IL18, STRIP1, GKN1, SNCG, CDYL2, KISS1R, PRRT1, ATP11A, PCGF3, TCF7, MED12L, SEC14L2, CEMIP2, FAM171A2, IFNAR2, TRNP1, BRSK1, BICDL1, SPON2, CMAS, AP2S1, SDR42E1, RBP1, CTSB, RGS17, NOTUM, PARM1, NECTIN3, PPFIA2, PGM5, SLC16A13, ATF5, TPCN1, ABLIM1, NOL6, NXPH3, ZNF783, RECQL5, RELB, GOLGA7, IRF3, PTPRD, COBLL1, AKAP11, TLCD1, LRIF1, TRAPPC4, NID2, LHX9, NUP188, TENM3, ADCY2, PKD1L2, SDC1, TSR3, PCOLCE2, VSTM4, GJA3, PRR5L, NXPH4, FRMD5, CFAP410, PARD6G, PIP5K1C, UNC79, ADAMTS1, SLC37A2, CYP1A1, BTBD9, KHDRBS3, ARMC5, BLOC1S1, POLK, FHL3, THAP2, TNFRSF12A, MARS1, ZBTB7B, RBMS3, SMARCE1, NALF2, PML, MAP3K10, B4GALT5, TMEM205, FAM32A, PARP3, CYP27B1, NUDT7, RFLNB, PTPRN2, ARFRP1, PSEN1, CDC14A, SSBP2, CCL5, TMSB10, SRRM4, WDTC1, DCTN4, CAMK2D, CAPG, ORAI2, FUT4, ME2, SMAD1, DGKQ, RNF216, GAL3ST2, TTLL7, GDF6, ECEL1, PTK7, PTPN5, PTPRO, KIAA0408, DNASE1L1, HMGA1, NCAM1, TULP3, AKIRIN1, RAB10, PHKA2, THBS2, CPT2, NR2F1, PTGFR, JADE3, ITPR1, SRGN, VWA5B1, CCR8, BAZ1A, COX5A, ZNF358, SUPT7L, ADGRL2, CORO1A, FNDC3A, PRKCA, SAMD14, SERTM2, SLC12A2, EHD3, NDP, MCOLN1, FLII, VDR, FSHR, C11orf97, CD320, FAT4, NIN, PANX1, GALNT5, BABAM2, TMEM238, ARL2, PDCL, PCBP3, DCAKD, ACKR2, BMAL2, CRTC1, HGH1, PLIN2, HECTD4, NETO1, UROD, CIAPIN1, NUDT22, ZSWIM5, GPR135, RELN, RHPN1, COXFA4L2, LRRC4B, ST8SIA1, SPRED3, MTCP1, NRTN, F2, SIK3, WDR81, WDR25, PLSCR3, LRP2, SFRP1, SEMA4F, NCS1, TIMP1, LSR, CHIC1, SNX8, HTR2C, RBKS, GALNT16, UQCRC1, CCL2, FAM120B, UBE2D4, INTS2, RIOX2, LIMK1, ACVR1, ASPH, SHB, DOCK7, FLT1, TAF9B, AREG, MATN3, MC4R, LIPH, PFN1, MYB, BBS10, APLP1, KCNK3, TBX20, GSN, ZMAT3, GASK1B, ETHE1, EFNA5, MAP6, RPP25, MAP7, PAG1, FOXO4, LONRF3, CRYM, CXCL14, TENT5A, SYCE1, TIMM17A, BIN3, CFAP99, ADAMTS12, KLHL20, MPND, SV2C, FBXO24, TRUB2, WDR17, MALT1, ATP5F1C, COL3A1, GBX1, KBTBD4, GLRX, DOT1L, TNIK, ELAPOR2, STXBP6, STX1A, PHGDH, CFI, PRICKLE1, CLCF1, UPK3B, MID2, PHETA1, LRRC75A, USB1, SFRP2, PIK3R2, CRYBG3, CNTN5, ALDH2, CDH13, TP53INP2, GPR176, SDC3, QTRT2, GPRC5B, STAC2, GRID1, NKD2, AP3M2, GJC3, SNAP25, GSTA1, PAQR3, GPX1, DENND1B, SH3RF3, ASIC4, GCKR, SLC44A2, PHLDA1, OSMR, RGS6, CGNL1, MRO, PLPPR2, RNPEP, FRMD6, ANKRD22, IFNAR1, PGAP6, DCLK1, GRIA3, PAQR9, MBOAT1, CABYR, PRMT6, LRRC8A, CEND1, SORBS2, CCDC80, STYK1, HKDC1, TMEM229A, SHISA5, TRPS1, HCN1, FMOD, DNAJC30, EIF2B3, DDX56, TAPBPL, KIF1B, CD14, MEX3A, PIP4K2C, MICU1, LAMB1, RNF43, SLC44A5, FBXO7, ADCY5, TMCC3, SYP, PDE3A, MFN2, ELAPOR1, LETM1, LRRN3, SLC39A1, WWP2, GRIN3A, STAC, TIAM2, GSKIP, NCKAP5, TXNIP, ETV4, RELL2, SYT12, SLC27A4, IRF2BPL, AHCYL2, YPEL3, ADAM17, LAMTOR1, CCDC13, ACLY, DGKA, KCNJ5, ACTB, NATD1, SUFU, JAKMIP2, MDFI, RPGRIP1L, RASL10A, CRMP1, HHATL, FAIM2, SPATS2L, DPP9, DPYSL3, SAYSD1, FEM1A, POP4, DMD, GOLGA3, ANKRD13B, ALDH1A3, SLC17A9, RAI14, VAV2, LGI2, KCTD8, FAM168A, TMEM63C, RASAL2, ZDHHC5, ZNF175, SHROOM4, WDR45, ASCC2, ARPC2, GLI4, TNFRSF19, GIMAP8, PLPP2, TLCD3B, SMAD6, SYT11, SPRY3, KIF1A, INTS11, RNF31, ADGRL1, ELMOD3, FLNA, TOX, NTNG1, NAPA, ACOT13, NTRK3, PDHA1, BRMS1, SYN3, TNS2, INPP5J, TRADD, SNRNP35, TET3, MEIS1, PPM1H, KRT27, CLUH, COPG2, GCNT1, PPP4C, FBXL8, AEBP1, RERG, ST3GAL1, DOCK5, EPHA3, ALAD, ALG3, ANKS6, NSMCE1, DNAAF3, CCDC106, HOMER3, S1PR5, ITSN1, COL5A2, ANKFY1, SLC46A3, TMEM68, RSPO3, FGD6, MOCS2, MAN1C1, APBB1IP, EPHX3, COQ8B, SLC25A39, EPHA5, AGPAT1, ANKH, SRPRB, SLC49A4, TRIM8, NPBWR1, SEPTIN9, CPXM2, ATP6V1H, SGPP2, IGFBP5, ZFHX2, SELENOO, SSTR1, FRMD4B, AFF3, FAHD1, KCNAB3, OGFRL1, NDRG4, CCDC28B, SATB2, LYPLA1, CYB561D1, C8orf48, FCHSD1, PDK3, COQ4, BDNF, EID1, CUX2, MAOB, PSKH1, ATP6V0B, CTHRC1, FN1, SPSB4, ZDHHC12, UGP2, ATXN1, SIGIRR, B4GALT6, BCL6, FAM13A, ACTG1, KCND1, SERPINB8, MSC, PTPRN, LRRC49, ARAP3, KLHL17, IRF2BP2, OSR1, ADCY4, CACNA1C, IFNA1, TGFA, CDC42BPG, ZNF655, PKM, PPP1R10, TAF10, BCL3, PRKG2, MPP2, TRIM9, CAPNS1, TRIM65, USP6NL, VPS53, SPRY2, PDE8A, SYT13, UNC5C, SIPA1, FAP, NELL1, ADAMTS7, URGCP, ALPL, ADGRB1, CA2, OPA3, CRISPLD2, ENDOD1, GAL3ST1, SEZ6L2, TESK2, SARS1, SLC39A11, GLDN, NECTIN1, PALLD, NPSR1, HGS, ABCA7, SPON1, KCND3, DBNL, LRRC8D, KIAA1217, ARHGEF2, PCBP4, KCNK12, NMNAT2, TREX1, PDLIM5, CRLF1, TSPAN17, ACSL4, DAB2, CLSTN2, REPIN1, FBXL15, SOX4, ANPEP, AP2M1, WWOX, PRKG1, NPR1, ETAA1, RAB38, CCDC85B, SACK1B, ARHGDIA, CST3, AKAP6, FOXP4, FGF22, SPARC, GLMP, ATP6V0D1, ITM2C, ECM1, BMPR1B, ITGA1, TNK2, SGPL1, ARHGEF3, STMN3, RAB6B, LRCH4, NECTIN4, ITGAV, LPAR3, AP5S1, ISLR, SLC6A9, COL12A1, KCNA3, TNFRSF1A, SLC2A13, KCNMA1, STMN4, WNT5B, CA7, SLC12A5, SHD, CCND1, ELOVL1, DNAJB13, MMP23B, AHRR, PLEC, ABLIM3, ENOPH1, MAP3K8, CCDC71L, MTFP1, CSTF2T, NIPAL3, IL11, RABEP2, C1QTNF5, EREG, COL5A1, GRM3, CTSC, DOLPP1, YIF1A, FBXO2, CREB3L1, KLHL29, PNKD, ACVR1B, LMTK2, SS18L1, ZNF664, RASAL1, ZNF516, BPI, KCTD12, VIPR2, HACD4, MARCKSL1, TEPSIN, GNAI1, GNA14, MMP2, BECN1, ZNF668, CALCRL, EBI3, AXIN2, METTL9, SMAP1, MAPK1, BAG1, CLCN5, FBN2, TAS1R1, PRIMA1, DCN, SPINT1, TBC1D2, SERPINI1, NDFIP2, PRR14L, CREBL2, FLRT2, SGK1, TMEM144, CHID1, IRAK1, PLBD2, ZNF37A, TMEM38A, MAPK12, TLCD3A, SUSD4, HCRTR1, ST3GAL5, PCDH17, F11R, NOVA1, PDCD4, ADGRA2, ENO3, NF1, VGLL4, WNT2, MZF1, TXNDC17, CARMIL2, GPC1, RIMS2, STAR, SPTLC3, PTGER3, PREX2, FAM43B, FYN, TKTL2, IGSF9, SLC6A17, AKR1C8, C1QTNF1, NPHS2, ZNF512B, PLPPR5, MKKS, SEMA6A, ZNRF1, EGFR, HDAC4, SSTR2, FNDC1, ZC3H12C, ADAMTSL4, SPTBN2, TRAPPC14, CYB561A3, TNFRSF18, SLC9A9, ZNF629, ALS2CL, HLCS, ANO3, AP2A1, PCDHGB1, PPP2R3C, PCOLCE, CD27, KANK2, EHBP1, MEGF10, ADGRG2, DRD3, OAZ2, TM6SF1, ACP4, PNPLA6, ATG2B, SLC26A2, TMOD2, FLYWCH2, KCNQ3, E2F5, PPP1R3F, ACE, HSCB, NPHP4, TANC2, LHCGR, ANO8, ZNF48, ETV5, MAD2L2, MICALL2, SUPT5H, EMP3, RAB1B, DOCK11, MGAT5, ZMIZ2, ATXN7L3, ARHGAP20, WDR77, NRG1, EBF2, ODAD4, PARP8, ABCC5, DDR2, COL19A1, WNT7B, CPLX1, KDR, ITPR3, MED18, MAST4, ZNF688, NSUN3, GVQW3, PGD, PLXNB3, ANXA2, NR1H4, PDLIM7, MT4, NEK6, MBNL3, UFD1, SORBS1, DUSP4, ATG9A, TRAM2, SZT2, PPM1L, ZBTB38, WFS1, IRS4, C1QTNF6, RAB3D, CERS1, PCNX3, ELMO2, HOXD3, PDGFRB, LRP3, PREB, P3H2, ETFB, KLHL40, TMEM35A, ZFPM1, PCSK1, DCHS2, ACOT12, VSNL1, CASP9, VASH2, ADD1, SNX18, STK33, STXBP5L, FADS2, EVL, PCDHGA4, OTOA, RAB27A, CYP11A1, MMP12, HID1, CXXC5, CAV1, DISP3, TAS1R3, KCNAB2, ELP6, EFEMP2, BMAL1, MDK, NTNG2, PPARGC1A, LHX6, SPRED1, IKBKG, PPP1R13L, RASSF4, AVP, CDC42SE2, SYNPR, EPHB1, DBN1, EIF4EBP3, IL6ST, SHISA7, IQGAP2, NRIP3, ATP13A1, SNTB1, LSMEM2, PMS2, SLC25A11, EFCAB14, GALNT17, ALPK2, VWA5A, EEF1AKMT4, EDIL3, SYTL2, GFPT2, POMT2, MYO9B, MARCHF2, DYNLT1, CDH22, TSPAN9, HAP1, OPRD1, HIGD1A, BCAT1, PPP1R18, KLHL5, DISP1, INKA2, CDH20, APCDD1, GAS2L1, MVP, WSB2, PTPRE, LRFN3, OSBPL5, MATN2, SLC41A2, NF2, SLC26A1, COL9A3
